Paper: PMC13683686
Source: Rummagene, which extracts columns of genes from supplementary tables. Genes are given as human symbols even where the study used another organism, and not in the table's order.

Column: Table1.xlsx-TableS1-Table_S1_Gene_modules_identified_by_WGCNA_and_their_member_genes
Genes (284): ABCG1 ABHD11 ABTB2 ACOT11 ACSL1 ACSS1 ADAM23 ADAMTS16 ADGRF4 ADRB2 AKAP19 ALPK3 AMOT AMOTL2 APLN AQP7 AREG ARG2 ARHGAP28 ARRDC4 ATP5MC1 ATP5MC3 AURKA BCAR3 BCKDHB BDH1 C5orf34 CASQ2 CCDC141 CCDC15 CD36 CD79B CDH4 CEP85L CFAP95 CGA CIT CKMT2 CLEC2L CNGA1 CNNM4 COL4A3 COLQ COMTD1 COQ10A CPT1B CSN1S1 CSRP3 CTAG1A CXCL11 CYP7A1 DAND5 DCLK3 DENND6B DEPTOR DHODH DNAJA4 DOCK4 DTX4 DUSP1 EBP EFR3B ETNPPL EVC2 EXTL1 FAAH2 FAIM2 FAM153A FAS FASTKD1 FBXL4 FLRT1 FLT1 FRAT1 FRMD3 FRMPD4 FTCD FXYD4 FZD5 GADD45B GAL3ST1 GAL3ST3 GBX2 GCHFR GCNT1 GDA GDNF GKN1 GNMT GOT1 GPD1L GPD2 GPT GRK1 GRM5 HCFC1R1 HDDC2 HECW2 HES4 HK2 HMBOX1 HMGCS2 HOMER2 HOOK2 HOXB9 HS3ST5 HSPA4L HSPB7 HTR1D HYAL1 HYCC1 IDI1 IGFBP2 IKBIP IL32 IL6R INHBA INKA1 IRX6 ISM1 ITGB1BP2 IZUMO4 JAKMIP3 JDP2 KCNJ16 KDM6B KLF10 KLF15 KLHL34 KLHL40 KRTCAP3 LAMP3 LDHD LONRF3 LPL LRRC25 LRRC3 LRRC38 LRRN3 LSM11 LSMEM2 LY6G5B MAFG MARS2 MAST3 MDGA1 MLYCD MMP15 MOGAT1 MOGAT3 MPC1 MROH7 MRPL12 MRPL41 MSTN MTFP1 MTTP MYBBP1A MYBPC3 MYC MYF6 MYH4 MYH7B MYL12A MYL3 MYOT MYRIP NME9 NMRK2 NPM2 NR0B2 NR1D1 NRL NT5DC3 NUDT6 OIP5 OLIG1 OSBPL7 OXNAD1 PANK1 PAQR4 PAQR9 PCYT2 PDP2 PDSS1 PFKFB3 PIANP PIM1 PITPNM1 PITX1 PLEKHH3 PLIN5 PLP2 PPARGC1A PPIF PPP1R16A PPP1R1C PPRC1 PRKAG3 PRND PTP4A3 RAD18 RET RETSAT RFLNA RGS3 RHOBTB1 RND3 RNF144A RSPH1 SCAMP5 SCN4B SDHC SGK1 SH3RF2 SH3RF3 SINHCAF SKIL SLC16A1 SLC16A13 SLC16A6 SLC16A8 SLC25A30 SLC25A42 SLC26A9 SLC30A7 SLC35F3 SLC38A1 SLC5A11 SLC7A6 SMCO2 SMPD2 SNAI1 SNAI3 SNX22 SOX6 SPATA17 SPATA31E1 SPDYE8 SPINK5 SPMIP6 SPRY4 SSTR1 ST6GAL1 ST8SIA5 STEAP2 STK33 SYT13 TECRL TENM2 TENT5B TFCP2L1 TIMM8A TM4SF5 TMCO2 TMEM120A TMEM126A TMEM140 TMEM150A TMEM171 TMEM61 TMSB15A TMTC4 TNFRSF1A TNNI3 TOB1 TOMM40L TP53INP2 TRNP1 TSPYL2 TWF2 UBQLN3 UST VEGFA VGLL2 VMP1 WNT4 XIRP1 ZBTB21 ZNF415 ZNF454 ZNF547 ZNF768 ZSCAN12

Column: Table1.xlsx-TableS1-Unnamed_1
Genes (212): AACS ABCA5 ABCB8 ABCC12 ABCC4 ABCG4 ABHD11 ABRAXAS1 ACADM ACOT11 ACSL1 ACSS1 ADAMTS8 ADM5 ADRB2 AKAP19 ALAS1 AMOT APLN AQP7 AREG ARRDC2 ATP5MC1 ATP5MC3 BACH2 BCAR3 BCKDHB BDH1 C2orf81 CA14 CCDC110 CD79B CDCA7 CFAP95 CHAD CHRDL2 CKMT2 CLEC2L CLMB CNN1 CNNM4 COL4A4 COLQ COQ10A CPT1B CSRP3 DAND5 DDR1 DHODH DNAJA4 EBP EFR3B ENPP5 ETNPPL EXTL1 FAIM2 FASTKD1 FGF9 FGFBP2 FOXO1 GAL3ST1 GAL3ST3 GBP2 GCHFR GDF10 GDNF GOT1 GPD2 GPT HCFC1R1 HIGD1A HK2 HLA-DQA1 HMGCS2 HMOX1 HMX2 HOMER2 HOOK2 HOXC13 HSPA4L HSPB6 HYAL1 HYAL4 IDI1 IL17D IL6R IRX6 ITGB1BP2 KIF5C KLF10 KLHL40 KRT4 LACTB2 LDHB LDHD LDLR LONRF3 LOXL4 LPL LRRC10B LRRC25 MAFG MARS2 MMP15 MOGAT3 MPC1 MRO MRPL12 MRPL41 MS4A2 MTFP1 MTTP MYBBP1A MYBPC3 MYF6 MYH7B MYL3 MYOT NCEH1 NEURL3 NFIL3 NIM1K NR0B2 NR1D1 NREP NTRK1 NUDT6 OIP5 OR51E1 OR51E2 OR51G1 OR7A17 OSBPL3 OXNAD1 PAQR4 PAQR9 PCDH8 PCYT2 PDE11A PDSS1 PFKFB3 PFKFB4 PITPNM2 PLEKHH3 PLIN5 PLN PNPLA7 PPARGC1A PPARGC1B PPIF PPP1R16A PPP1R1C PPRC1 PROX1 RASL11A RBM20 RET RETSAT RFLNA RGS14 RGS3 RRAD RUBCNL S1PR3 SCN2B SCN4B SDHC SERPINA5 SH3RF2 SKIL SLC14A1 SLC16A1 SLC16A8 SLC25A42 SLC26A9 SLC38A1 SLC7A6 SMCO4 SNTG2 SOX10 SOX6 SPAG17 SRD5A2 SRXN1 ST8SIA5 STK33 TAS2R19 TECRL TET1 TGM2 TIMM8A TMEM120A TMEM126A TMEM140 TMEM171 TNNI1 TNNI3 TOMM40L TP53INP2 TP63 TSPAN18 TSPYL2 TWF2 TYRP1 UBQLN3 USP27X VEGFA VGLL2 VSNL1 XPO4 ZBTB7B ZNF519

Column: Table1.xlsx-TableS1-Unnamed_2
Genes (386): ABHD17C ABTB3 ACOT4 ACOX2 ACTG2 ADAMTS4 ADAMTS9 ADGRB2 ADORA2B AJAP1 AJUBA ALDH1A2 AMFR ANGPTL5 ANKRD33B ANKRD37 ANLN AOC3 APCDD1L APLNR APOLD1 ARHGEF26 ARSJ ASNS ASPNAT ATP1A1 AVPR1A B4GALT1 BCHE BFSP1 BHLHE22 BIRC5 C1QTNF7 C1QTNF9 C2CD4B C6orf58 CA13 CALHM5 CAMK1 CAPN6 CASP14 CAV1 CAV2 CC2D2A CCBE1 CCDC102B CCL19 CCN2 CCN4 CCNB2 CCND1 CCT8L2 CD1D CD300LG CDA CDC37L1 CDC45 CDH4 CDK1 CDT1 CEP55 CEP85L CERCAM CETP CHST2 CIMAP2 CMBL CMSS1 CNNM3 COCH COL15A1 COL18A1 COL4A1 COL4A2 COL5A3 COLEC11 COLEC12 COMP COMTD1 CPAMD8 CPLX3 CPT1C CRIM1 CSMD1 CSRP1 CYP4B1 DACH1 DCLK3 DCX DDIT3 DENND2C DIRAS1 DIRAS3 DLL4 DOCK4 DOK6 DRC10 DRC11 DSP DUSP6 E2F1 ECM2 EDN1 EHD3 EHHADH ELOVL5 ENPP3 ETV7 EVA1A F10 F2R F3 FAM184B FAM43A FAM81A FARP1 FBXL4 FBXO16 FGF12 FKBP5 FLNB FMOD FNDC4 FOXM1 FOXP2 FREM1 FSCN1 FUOM FUT1 FYB2 GADD45B GALNT14 GALNT15 GASK1B GFRA1 GGT7 GHRH GNAL GNB5 GNG11 GPER1 GPR4 GREB1L GTF2IRD1 GTSE1 GUCY1A2 H2AC19 H2AC7 H4C11 H4C12 H4C2 HAUS5 HECW2 HES4 HORMAD2 HPR HS3ST5 HYCC1 IGF1 IGFBP2 IGFBP7 IGSF11 IGSF3 IL17B IL34 ISM1 ITGB3BP JADE2 JCAD KANK4 KAZALD1 KCNE4 KCNJ8 KCNQ4 KCTD15 KDR KEL KHDC1 KIAA1549 KIAA1549L KIF15 KIF20A KIT KLHDC7A KLK10 KRT31 KRT33A LAMB1 LAMB3 LEFTY2 LGI4 LIPG LOXL3 LRRC8C LURAP1L LXN MAMDC4 MAPRE2 MARCKSL1 MB21D2 MCAM MEOX1 MEOX2 MFSD6L MIDN MPPED2 MSRB1 MSTN MT1M MXRA5 MYB MYL10 MYL12A MYL9 MYLK MYO19 NEDD9 NELL1 NID2 NINJ2 NME5 NMRK2 NOS2 NPPA NPTX2 NRL NTRK3 NUF2 ODAD2 OIT3 OLFM4 OLFML2B ORC1 OSBPL10 OXCT1 P2RY8 PARD6B PBK PCDH12 PCDH17 PCDHB15 PCDHB16 PCLAF PDE4D PDGFB PEX6 PFN4 PHLDA2 PHTF1 PIMREG PITPNM1 PKIB PLCXD3 PLEKHG1 PLEKHG2 PLPPR4 PLXDC1 PPFIA2 PPM1H PRICKLE4 PRND PRXL2B PTGDR2 PTN PTPRO PTPRR PTTG1 PXDN RAB7B RAD54L RARRES1 RBM45 RBP1 RBPMS RBPMS2 RDH5 RFTN2 RGCC RGL1 RGS16 RGS9 RHOBTB1 RIMKLA RNFT2 ROR1 RORC RPL39L SAMD5 SAPCD2 SCN7A SDSL SEL1L3 SEMA5A SEMA5B SERPINE1 SERPINI1 SF3A3 SGF29 SH2B3 SHISA3 SIGLEC9 SIX6 SLC10A4 SLC16A13 SLC22A1 SLC26A4 SLC38A11 SLC38A4 SLC43A2 SLC7A7 SMOC2 SNX22 SPARC SPATA17 SPATA22 SPC25 SPRED1 SPRY4 SPTA1 SPTBN5 SQLE SRPX2 SSTR2 SSUH2 ST6GAL1 SULT2B1 SUSD2 SYCP2 SYT13 TAFA5 TAGLN TBX2 TCIM TEDC1 TENM4 TFCP2L1 TFPI2 THBS3 THBS4 TIPE1 TM4SF18 TMC7 TMEM150A TMEM163 TMEM184A TMEM200C TMEM61 TMEM70 TMSB15A TNFRSF18 TNFRSF4 TNP2 TOM1 TOP2A TPO TRIL TRIM5 TRPV6 TSLIG3B TSPAN2 TSPAN8 TSPAN9 TUBA1A TUBA1B TXNIP TXNL4B TYMS UBE2C UNC13C UNC5B USP38 VASH1 VEGFC VIP VWA1 VXN WDR31 WFDC1 WNT4 WNT7A ZBTB16 ZNF273 ZNF417 ZNF541 ZNF608 ZNF93

Column: Table1.xlsx-TableS2-Table_S2_Candidate_gene_sets_obtained_from_the_intersection_of_WGCNA_key_modules_and_DEGs
Genes (41): ACOT11 ACSS1 AQP7 ARRDC4 BDH1 CASQ2 CNNM4 COL4A3 COLQ COQ10A CPT1B ETNPPL EXTL1 GCHFR GDNF GPD2 GPT HK2 IDI1 KLF15 KLHL34 LRRC25 MOGAT1 MOGAT3 MSTN MTFP1 MYBBP1A MYL3 PAQR9 PLIN5 PPP1R1C RETSAT SDHC SH3RF2 SLC16A1 SLC26A9 TIMM8A TMEM120A TMEM171 TNNI3 WNT4

Column: Table1.xlsx-TableS2-Unnamed_1
Genes (36): ADAMTS9 AMOT BDH1 CCN2 CCND1 CFAP95 COL4A1 COL4A2 DCX ETNPPL EXTL1 FKBP5 FOXM1 GALNT15 IGFBP2 KLF10 LAMB1 MTFP1 MYH7B NEDD9 NMRK2 PAQR9 PCDH8 PFKFB3 SEMA5B SH3RF2 SLC26A9 SPRY4 SPTBN5 TENM4 TMEM163 TMEM171 TP53INP2 TSPAN8 VSNL1 WNT4
